Gene lists read by software from the paper's tables and supplementary files (Rummagene). Names were converted to human gene symbols, whatever the organism studied; row order is not kept.

Genes (1527): HPDL, SUSD3, KCTD15, MAP3K8, SERPINE1, NFKBIZ, PRRX2, DDN, CFAP144, CALB1, ANK2, NUAK1, SLC43A1, BMPER, DUSP4, GDPD2, CIMAP1B, PXDN, HTRA3, IGFBP3, HNMT, DSG1, OR2B6, ANGPTL2, CRABP2, COL23A1, DUSP1, KRT16, TGM2, KCNK5, CDH1, CSF3, SNAI1, SPRY4, DSG4, DBP, FAM167A, ACSL4, TRANK1, COL12A1, TNFAIP3, HKDC1, SCEL, SIRPB2, CFTR, SLC43A2, GJB2, C2CD4A, GPER1, MMP3, BTG2, NTSR1, RTP4, CHST7, ACE2, CEMIP, SOD2, SH3PXD2A, SLC5A12, SYTL1, GPR68, FBLN1, IL16, ANK1, ZBED3, SESTD1, DHRS3, MB, RRAD, LYNX1, GPNMB, PTGS2, DHRS9, RGMB, IL1R2, SLC18B1, MYO1G, WNT7B, DACT2, KCNS3, ENOX1, WNT3A, GALNT3, HS3ST1, PTAFR, CD74, LRP4, GPRC5A, EPHB3, TTC39B, HEY2, MAFF, TXNIP, TNFSF18, MSRB3, S100A9, AKT3, CLCA2, AKR1B15, MYEOV, CYB5R2, DGKG, RARRES1, SLC35G2, PDE9A, ADAMTS15, SPINK4, XAF1, ANGPT1, CYP24A1, PRRG4, CYP4F12, TIMP3, EGFL6, MX2, DAPK1, RHEBL1, IL6, PIR, NKPD1, SORCS2, DDC, DCLK1, SPON2, GPR15LG, SHE, CCDC80, BBOX1, KYNU, VIT, GRAMD1B, CMKLR2, ODC1, TRIM14, VTN, ANKK1, ACOT11, SACK1B, ANKRD22, FGD3, ABCG2, SYNPO2, CHD5, LCN2, NEURL3, CDKN2B, CLTRN, SEMA3B, LCA5, MXRA5, AHNAK2, AQP3, PLA2G4D, STARD5, ALDH3A1, IGFL4, ABCC2, ST3GAL1, RBMS3, RPS4Y1, SORT1, CCDC88B, FAM89A, STXBP6, B3GNT8, F2RL2, ADM2, IFITM1, PSMB9, MPP1, SPINT1, TMEM52B, INHBA, PALD1, ANO9, POU2AF3, RRAGD, ACP3, TSPAN8, NFE2, ADAM19, TNIP3, FCRLA, TINCR, PTPRH, OLR1, AIM2, DPP6, PLEKHA4, ACHE, MYO3B, OLFM4, B4GALNT3, CRB3, NLRP1, VAV1, RAET1L, DRC10, PDE2A, DCLK2, YBX2, HOXA13, FMO4, KRT6A, FGF12, EYA2, RFLNB, SLC9A5, RAET1G, LOX, CDK18, SHFL, GJA3, PTGFR, CHN2, HLA-B, MTHFD2L, GSDMA, GRAMD2A, RNF152, HDGFL3, UNC5C, FLG, UPP1, TSPAN1, HRK, ANKUB1, ABLIM3, RBP1, UBA7, PDE5A, CIITA, RIGI, GSN, LGALS3BP, SCUBE3, SLC2A6, SPRR3, MAST4, TACSTD2, SPRY1, ETS1, BATF2, RDM1, IL1B, ADAMTSL3, CRYAB, RFTN1, TGFBR3, CD36, ASNS, IL6R, KLHL13, MILR1, SH2D3C, GBP1, ANPEP, TMT1A, IFIT2, OAS3, C1orf116, TFF1, SLITRK4, GPX2, IL36RN, WNT6, CHI3L2, IFIT1, LIF, GPR65, LRRC4, SMOC2, FXYD3, DUOXA1, FABP6, PAMR1, TUBA1A, CTTNBP2, SFMBT2, XK, MCAM, SH2D5, PRKG1, TMEM200A, DISP2, TCN1, TDRD7, B3GNT7, SH3TC2, DOCK10, ID3, CXCL10, PTPN13, TNFSF14, CCRL2, DENND2A, PARP9, RASD2, CDH8, FUT2, RASSF8, AK7, SSTR5, SHROOM4, RIPOR2, CHAC1, SLC13A3, PPP1R12B, ADAMTS12, CSF2RA, SPINK7, ZMYND15, VNN2, SH3TC1, DAPP1, IRAK3, SAA2, SECTM1, SYNE3, SAMD12, CELSR2, P2RY1, CCL20, FOXC1, RGS17, FOSL1, ACTC1, RNASE7, KRT78, TECRL, FAM107B, SALL2, HSPB3, DUOX1, RHOV, CEBPB, STC2, RYR2, CLDN1, C7orf57, LDLRAD4, SAMHD1, BST2, DACT1, CMPK2, KRT15, STRA6, ANTXR2, MMP7, PCDHGB1, TNC, ATP6V1C2, PLCB2, ARHGAP20, FLG2, ZNFX1, HSD17B3, ESPN, PPARGC1A, CCDC3, SOX6, PARP14, DDX60L, TPRG1, KLRG2, KITLG, SAMD9L, SCD, CHST4, ITGB6, CDC42EP2, ELOVL2, PDK4, RSAD2, ADAM12, NRARP, CILK1, APOL6, ALPL, IRX5, AASS, CPVL, ZNF474, SEMG1, SERPINF1, LYPD5, CYP26A1, TRIM62, ROR2, KIT, RCSD1, SLC22A3, IL38, EPB41L1, SEMA3C, OTX1, MUC16, TFPI2, SLC47A2, PKP1, KLHDC7B, ANXA6, MPPED1, DISP3, SDCBP, DEPDC7, IL33, CEP85L, ID2, NPAS1, IGFL1, SAA1, IDO1, GNG4, SAMD4A, DGAT2, ZNF385A, G0S2, PDGFRL, DLC1, NECTIN4, HDAC9, DNAH11, KBTBD8, PLAC8, BTBD19, TAGLN, TMC8, CD82, PTGS1, IL22RA2, IL11, RHBDL3, COL6A1, ITGB2, SPRY2, ALPG, C5AR1, C1QTNF1, NEURL1, PLXDC1, ARSF, LBH, CA9, GBP5, ENTPD2, NGFR, ZNF703, PAK6, MRC2, DSC2, CCN1, LHX6, LMO1, FBXO39, TMC1, PAPLN, HMGA2, FAM20C, CHST2, OAS2, USP18, SLC12A6, TACR1, TMEM270, NUPR1, ZEB2, DMRT1, KRT6B, SPRR1B, UBE2L6, ARHGAP40, BAG1, PCSK9, CDKL5, MICAL2, PLPP4, CPE, MYL9, SLFN12, PAPPA, GULP1, DMKN, EIF5A2, SLC39A2, PARP12, S1PR1, SORL1, EFNA1, ITGA7, RGMA, TLE2, TMEM45A, LAMA1, MYPN, CALHM2, LIX1L, SPTB, PHEX, KRT31, DLK2, STEAP1, RAET1E, CTSB, BMP4, FGF19, LAMA3, DSP, COL13A1, CXCL8, LCP1, ADGRL2, SASH1, SLC1A3, PLAUR, IMPA2, KRT13, CLCA4, IL1RN, RBPMS2, FHL1, INSYN1, PIK3IP1, ARHGEF37, AGR2, DTX2, IL7R, PLXNA4, DAB2, CAVIN2, HDX, DNER, CBLB, CISH, SPX, SDK2, PDZK1IP1, PMAIP1, AKR1B1, PIGR, TPPP3, DQX1, ADGRF4, CALHM3, HAS2, KCNF1, SELENBP1, SPANXC, ANXA11, KRT32, CPA4, KLF12, MMD, MISP, CACNG4, TRIM36, ELFN1, TPM1, FSTL4, PRDM16, B3GALT5, DUSP6, FRK, DGKA, MAPK10, NR2F1, IL20RA, LGALS9, RGS2, COL8A1, NRROS, SLC5A1, PTX3, LYPD1, LCE2D, SLC29A3, LRRN2, FAM25C, GAD1, APOL3, CREB5, SERPINB5, ADAMTSL4, THBS1, CLDN4, B3GALNT1, MAPK8IP2, GLIPR1, BACH2, CALD1, SLC2A5, EDN1, EPPK1, MALL, KRT4, EDN2, CDC42BPG, PTGER4, GJB6, CLDN16, KLLN, TRIM29, ZNF658, MCOLN3, PHGDH, C6orf132, CLEC7A, LTBP1, BCL11B, TGM1, RASSF6, RND3, CLDN7, CFH, ARMCX1, STEAP4, PROCR, GSTA4, PLEKHA7, TRPV6, SP110, POU2F2, EGR1, SLC15A3, DCBLD1, DNAH5, GCNT4, ODAM, HERC6, MGAM, NRG2, COL1A2, RGS16, HSPA1A, IGFN1, SRGAP3, HK2, FGF5, SLC44A5, BMP7, CREG2, SPARC, GBP2, CTSC, PROM2, H1-0, COL9A2, CROT, SLC2A4, LAP3, STON1, ZNF697, SLC16A3, ASPRV1, ADGRF1, MEX3B, CPM, ST14, ADAM8, PPFIA4, PATL2, ZBP1, STAMBPL1, ACSL5, EHF, KLF15, SPTSSB, SELENOP, FBXO6, PTPRB, BACH1, NFKB2, DLX4, UNC5B, APLN, TMEM45B, MAP7D2, PCDH18, RAB42, WNK4, TNXB, PRICKLE2, PLEKHG4, PLEKHB1, GNE, ATP10B, TRIB1, BBC3, IFI35, CERKL, FGF2, EBI3, PAQR7, MMP2, RAPGEF5, MSC, KAZALD1, VWA5A, SNTB1, CAPN6, C3, TRIM21, MMP1, RIPK4, ILDR1, SLC12A8, SLC7A7, TCF4, ADAMTSL1, GABRQ, DSG3, MMP10, TLR2, FGFR2, WIPF1, MXD1, UCN2, ADAM23, ELSPBP1, PSG5, CXCL11, HBEGF, SGK1, LY6K, S100A8, COL21A1, ATP2B1, NOTCH3, IRAG1, CD40, NDN, GSTO2, ARRDC4, NPNT, FER1L6, DTX3L, EFHC2, ARRDC3, NTRK2, CCN2, REPS2, MYO5C, WFDC12, NPR2, RAB27A, CBR3, TGFB2, RET, SNCAIP, CDH5, NOS1, DRAM1, RPS6KA2, UNC80, ADGRL3, FLRT1, CASZ1, SERPINA1, SPRR2D, OASL, IRX3, SSBP2, VIPR1, SSBP3, UGT1A6, MFSD6, MMRN2, BNIP3, ADORA1, KLRC2, ALPK3, CYP4Z1, CACNG6, SOCS1, TMEM98, PTPRR, COL6A2, ABCA6, SUSD2, GAL3ST4, HLA-F, HAP1, PLIN2, XDH, VGLL1, PCDH7, RCAN1, VSTM2L, RIMKLB, TMEM156, USP2, ZNF436, CLGN, SAMD9, INAVA, AFAP1L1, L1CAM, SPRED1, CYP27B1, C15orf62, C2CD4C, FAM110C, ZSWIM5, EML1, HR, TENT5B, DIO2, DHRS2, KIF26B, ATF7IP2, KRT19, SLC1A1, CTNND2, EPSTI1, NEO1, SOX4, GATA3, CAMK2D, CSDC2, HPGD, LRRC7, PRKD1, IQCN, SPOCD1, CEACAM6, DUSP5, IRX4, CD163L1, RIPK2, DAB2IP, IL33R, TMPRSS3, ADCY1, PRXL2A, ZC3H12A, EIF2AK2, SLC40A1, FRMD6, LCE3A, TMEM253, PLA2R1, RALGDS, CYP2S1, VEGFC, INPP1, BAALC, SLC52A1, CDH2, SEMA6D, NTN1, MPPED2, FGFBP1, DLX3, GUCY1A1, FKBP7, CA2, LRIG1, OAS1, CRISPLD1, KLF17, PTPRD, HOXD10, SH3BGRL2, SPON1, SP100, CNR1, SCARA5, SERPINE2, MAB21L1, IFI44, DOCK4, S100A12, CA8, SLC45A3, NLRC5, AHRR, LUZP2, MUC3A, USH1G, RP1L1, DHX58, ST3GAL5, HERC5, P2RY2, C1QTNF6, PELI2, PLCG2, FAT3, CEL, SLC35F3, SDK1, ADRA1D, MFAP5, COL5A2, TIMP1, CHI3L1, CAMK1D, STAG3, MTUS1, KIF6, IGFBP1, LOXL2, ASAP3, NKD2, PRODH, NPR1, ANO1, PPL, FGD4, SYT7, SCN1A, PPP1R3C, ATP9A, CHN1, GLUL, FOXA2, TRIB3, SPOCK3, RHBDF2, CXCL2, CTF1, CNRIP1, APOL1, CDC42EP3, SLC4A4, ARNT2, SH2B3, ADAR, GALNT12, P2RX7, MEF2C, IFIT3, ESRP2, IL20RB, PMEPA1, FA2H, CNTNAP3B, OLFML2B, SMOX, ISLR2, IGSF9, CLU, RAB26, LPAR1, APBA1, LAIR1, ZC3HAV1, PRDM8, SYNPO, KCNH3, ANXA10, ANGPTL4, EPB41L4A, TCIM, VSIG1, NPTX1, QSOX1, EPHB1, LARGE1, PSCA, PLPP1, BGN, HES2, SYNE1, CYP2B6, ZSCAN31, GMPR, PKP2, CTSH, TLCD2, CTHRC1, BMF, RAB11FIP4, IGSF10, PRICKLE4, NPFFR1, TNNT3, VSNL1, SGPP2, ISG15, JAG2, APCDD1L, CGNL1, BEST1, FBXO32, RGS6, ETV7, HSPA2, CD14, CD70, EPHA5, CMTM7, IL32, TPD52L1, SHISA2, CYYR1, GPRC5B, BEX2, CNTNAP2, PDCD1LG2, OTULINL, GCA, IGSF9B, KIF21B, MAOB, FLRT3, STEAP2, FMNL1, CCL5, TNIP1, ISL1, RNASE1, STC1, ETV5, CASP14, TPCN1, PRTG, MPZ, VILL, TNFSF10, MARVELD2, NOD2, FREM2, NT5E, GDPD3, PLAAT4, SH3RF3, CSRNP3, ADRB1, TNFRSF10D, ICAM1, CARD11, C14orf132, RHCG, MRAS, MRGPRX3, SLC15A2, LPGAT1, S100A7, GDF15, SLC23A1, NOX4, ISLR, REC8, VANGL2, MN1, CYP3A7, CLMP, MPP7, SH3BGRL, KLHDC8B, AXL, ZNF467, ARHGAP30, MATN2, SAMD11, AOC1, PLK3, S100A14, RTL8B, SERPINB2, KCNQ5, NGF, IGFBP6, RASSF3, MMP24, ITGA5, CYP4X1, ECM1, CPAMD8, NT5C3A, ISG20, SPHK1, COBLL1, BTC, SLC16A9, CRLF1, TLL1, SLFN5, ME3, ASB2, TCN2, CNTNAP3, PLEKHH2, DCN, ABCA1, CCND1, FDXR, ST6GALNAC2, CKB, PDE1C, MFAP2, SULF1, STAT1, NCR3LG1, ROBO3, GRHL3, CYP2R1, LUM, MAPK13, SERPINB4, SLC16A14, ANKRD33B, CCDC190, THEMIS2, MEST, PI16, ATP7A, NCF2, TNFRSF11B, NT5DC2, TNS1, RERG, GBP6, TMCC3, DNM3, PTPRZ1, GLS2, MOB3B, TLE4, PODXL, SLC39A8, SLC1A4, POU2AF1, PRR15, GNG11, RAI14, C1S, NPSR1, TESK2, FRRS1, PHLDA1, MRPS24, GLCE, N4BP3, ANOS1, IL17RE, TMEM200B, SUSD4, COL3A1, VNN1, CNGA1, PRAME, RTN4RL2, RIPOR3, VIM, ATF3, ICAM2, LMO7, STING1, FIBIN, NOCT, TRIM69, FAM131B, LY6D, PLA2G4C, CDIN1, GLRX, SPP1, SIRPB1, IRAK2, CYP4F3, TMEM37, MYH15, TNFRSF11A, IGFBP7, REEP1, GNG7, MFAP4, PDGFB, RAB37, ACOXL, ZG16B, TRIML2, EPHX1, RAB3B, P2RX5, TBX3, FAM20A, NEBL, PTPRQ, IFI6, CATSPERG, PERP, GCNT3, PPM1K, CSRP2, KRT14, ACE, ALOX15B, FZD4, KANK4, SLC2A13, ZNF488, NBEA, TRAM1L1, INKA2, SERPINB7, EREG, PALM, MAL2, PRKCQ, GPC2, STARD4, TNFSF15, TMPRSS4, HSH2D, ETV4, ENTREP1, BRSK1, ELF5, TPK1, S100P, LNX1, PLCE1, UGT8, VWA7, IFI44L, SNAP25, SBSPON, FZD2, VXN, DUOX2, POU3F1, FOXA1, BMP2, DENND2C, MAOA, TCEA3, GAS2L2, PDGFD, PI3, ABI3BP, ADTRP, LGR6, RNF128, MOV10L1, HMCN1, GPRC5C, SAMD5, TNFSF13B, PLSCR1, ESR1, FST, PSG4, MYORG, COL9A3, WNT5B, TMEM63C, C9orf72, MDGA1, FEZ1, IQGAP2, NLRP7, NCOR2, CES3, SESN3, CSF1, NEDD9, KRT5, LAMP3, LRRC38, TNFRSF8, SLIT2, TCP11L1, HSPB8, PCDHAC2, FRAS1, SPRR2A, LHX3, CCDC71L, PPP2R2B, RBM24, FRMD3, RARB, EXOC3L1, ID4, FIBCD1, RTN4RL1, PCDHB12, POLR3G, JAKMIP3, TNFRSF1B, GPR27, IFIT5, CDC42EP5, CXCL1, PATJ, PLXDC2, AMIGO2, RDH16, OVOL1, TP73, IER3, CBARP, CSTA, TLX1, DNAH17, CYP4F11, SLC52A3, GFPT2, BEX4, IFIH1, BIRC3, AQP1, CACNB4, RDH10, ORAI2, SNPH, ICA1L, HSPB1, CLCN4, GRIP2, COL5A1, PGM2L1, OLFML2A, PIK3R1, CDH18, NID2, GALM, STAT2, VAV3, PDZD2, SOX18, RUNDC3B, EDIL3, SMAGP, EPN3, AKR1C1, PRRX1, SAA4, EDNRA, IL18R1, WNT9A, SVEP1, MLPH, ELF3, PGLYRP3, TMEFF2, ST8SIA4, ENKUR, PLAT, IGFBP5, IRF7, POU2F3, F3, RHOBTB1, ZNF365, NACAD, CARMIL1, PDCD4, NFKBIE, RELN, TEX101, CD22, VCAN, SLITRK5, SULT1E1, FERMT2, SIRPA, IL13RA2, IL24, NAV3, NCAPH2, PCDH10, SPOCK1, CFI, SLC7A2, LCE3C, NREP, ERO1B, GNB4, KCND3, NABP1, LRRC17, CXCL16, NCOA7, IKBKE, MMP13, CA11, DMRTA1, LRP1B, GSDMC, WDR97, XCR1, RASGEF1A, KMO, PAQR5, ASPNAT, LRCH2, TAP1, ZDHHC2, COXFA4L3, TLDC2, CEACAM1, SEMA3E, TP53INP1, RAPGEF4, QPRT, IRF9, CYP4F22, KCNK6, GRIK2, RNF144A, TCP11L2, CTSS, PDE4B, FAP, SLIT3, ST8SIA1, AXIN2, COL16A1, PGBD5, ZC3H12C, PCDHGA11, TOX, VTCN1, CXCL6, TTC6, GCLC, FAM167B, ZNF469, HS3ST3B1, CDH13, KRT40, KLK11, LIMCH1, RAB38, TLL2, PRR15L, HLA-C, ELAPOR1, IL1A, PLPP3, CGB8, PPP1R13B, ASB9, NAMPT, FBP1, KLF4, PLCB4, TYMP, SP6, DLGAP1, MEIS2, AMTN, PARP10, KLHL4, CFAP46, AOX1, GRB7, DDX60, VWA2, FGFR3, EFNB3, MX1, SEMA3A, THSD7B, PLA2G4A, SRRM3, FAT4, NTF4, KLRC1, OGFRL1, CA12, IFI27, IL36R, TMEM229B, MYO7B, STX11, ABCA13, RIMBP3, PDLIM3, BAMBI, PAG1, FOSB, NWD1, ADARB1, GPR3, ABCA10, DPYSL3, PDLIM2, MAP9, WNT10A, VEGFA, ALDH1L1, B4GALNT2, IFITM3, CD55, NKX3-1, PTGDS, CXCL3, TNFAIP6, KIFC3, ST6GALNAC1, IRF6, TH, LPIN1, ERRFI1, ARID5B, CRIP2, CD274, PALMD, S1PR5, SYNC, CERS3, HELZ2, TRIM22, NFKBIA, CGB5, ITGA4, CAPN8, LY6E, SLCO4A1, MCF2L, RELB, GBP4, WARS1, SLC10A6, FBXO16, OVCH2, TMPRSS11E, ARL14EPL, AQP10, TMEM171, CADM1, HSPA6
Column: 41467_2024_52803_MOESM4_ESM.xlsx-Sheet1-Unnamed_0

Genes (5): IFIT3, IFIT2, IFIT1, ISG15, MX1
Column: 41467_2024_52803_MOESM6_ESM.xlsx-Figure_9i-Unnamed_1; 41467_2024_52803_MOESM6_ESM.xlsx-Figure_S9e-Unnamed_1

Genes (7): IRF7, ISG15, OASL, OAS3, IFIT1, IFIT3, IFIT2
Column: 41467_2024_52803_MOESM6_ESM.xlsx-Figure_S3l-Unnamed_2

Paper: PMC11437049
